Paper: PMC5037669
Gene lists read by software from the paper's tables and supplementary files (Rummagene). Names were converted to human gene symbols, whatever the organism studied; row order is not kept.

Column: ijms-17-01389.nxml--Gene
Caption: mRNA expression of IGF, IGF receptor and IGFBP families in ASCs. As summarized in **Table 1**  List of IGFs, IGF receptors and IGFBPs expression levelsIGF1IGF2IGF1RIGF2RIGFBP1IGFBP2IGFBP3IGFBP4IGFBP5IGFBP6IGFBP7GAPDH18S
Genes (12): IGF2R, IGF1, IGFBP1, IGFBP7, IGFBP5, IGF2, IGFBP2, GAPDH, IGFBP4, IGFBP6, IGFBP3, IGF1R
